Paper: PMC7550985
Source: Rummagene, which extracts columns of genes from supplementary tables. Genes are given as human symbols even where the study used another organism, and not in the table's order.

Column: or-44-05-2130.nxml--A_Upregulated_genes
Caption: or <0.5. The 23 upregulated and the top 30 downregulated genes are listed in **Table II**  All upregulated and top 30 downregulated genes in EC109 cells treated with Lv-NC and Lv-MEG3Gene symbolCPA4PI3FABP5DKK1TFPI2IFIT1UBASH3BABCG2C11orf86PRSS23EHFSTXBP6NRXN3PLK2WDR4RPS26TNFRSF21HSPA8DDX6PGBD3DNAJA1AKR1C1FAM98AB, Downregulated genesINHBEASNSNUPR1DDIT3ECM2PCK2CARSTRIB3SV2BCLGNAK7PHGDHGDPD1CEBPGPXKPRUNE2ARG2ATF4GARSPRG4MARSPSAT1GPT2AARSTUBE1DBNDD2SARSVEGFATSPAN19TRIM2
Genes (50): TSPAN19 PRSS23 STXBP6 RPS26 GPT2 FABP5 AK7 PCK2 TRIM2 TRIB3 DNAJA1 HSPA8 ECM2 ABCG2 SV2B PRG4 PGBD3 PI3 TFPI2 NRXN3 PLK2 CARS1 CEBPG VEGFA IFIT1 TNFRSF21 TSLIG3A ARG2 INHBE C11orf86 AARS1 PHGDH PSAT1 CLGN CPA4 DDX6 DKK1 TUBE1 EHF WDR4 PRUNE2 DDIT3 ASNS AKR1C1 UBASH3B PXK ATF4 GDPD1 NUPR1 DBNDD2
